Paper: PMC9597470 (part 4 of 11)
Gene lists read by software from the paper's tables and supplementary files (Rummagene). Names were converted to human gene symbols, whatever the organism studied; row order is not kept.

Column: Table_4.XLSX-ASD-related_risk-Unnamed_314
Caption: (Voineagu et al., 2011; Werling et al., 2016; Figure 2A, Supplementary Figure 3, and **Supplementary Table 4**)  Click here for additional data file
Genes (6): AXL, MACF1, MBOAT7, OR2T10, SCN1B, STAM

Column: Table_4.XLSX-ASD-related_risk-Unnamed_315
Caption: (Voineagu et al., 2011; Werling et al., 2016; Figure 2A, Supplementary Figure 3, and **Supplementary Table 4**)  Click here for additional data file
Genes (6): CMTM3, MECP2, OR52M1, SLC22A17, SMARCA4, STARD10

Column: Table_4.XLSX-ASD-related_risk-Unnamed_316
Caption: (Voineagu et al., 2011; Werling et al., 2016; Figure 2A, Supplementary Figure 3, and **Supplementary Table 4**)  Click here for additional data file
Genes (6): KDM4B, NLGN4X, OTX1, PAM, PRDX6, SUCLG2

Column: Table_4.XLSX-ASD-related_risk-Unnamed_317
Caption: (Voineagu et al., 2011; Werling et al., 2016; Figure 2A, Supplementary Figure 3, and **Supplementary Table 4**)  Click here for additional data file
Genes (6): AKAP9, CKMT1A, HLA-E, NR2F1, OXT, TBC1D23

Column: Table_4.XLSX-ASD-related_risk-Unnamed_318
Caption: (Voineagu et al., 2011; Werling et al., 2016; Figure 2A, Supplementary Figure 3, and **Supplementary Table 4**)  Click here for additional data file
Genes (6): BIN1, GNAZ, OXTR, RPS15A, TERF2, THAP5

Column: Table_4.XLSX-ASD-related_risk-Unnamed_319
Caption: (Voineagu et al., 2011; Werling et al., 2016; Figure 2A, Supplementary Figure 3, and **Supplementary Table 4**)  Click here for additional data file
Genes (6): CBS, DBI, DOCK4, P2RX5, THSD7A, VPS33B

Column: Table_4.XLSX-ASD-related_risk-Unnamed_320
Caption: (Voineagu et al., 2011; Werling et al., 2016; Figure 2A, Supplementary Figure 3, and **Supplementary Table 4**)  Click here for additional data file
Genes (6): CHN1, FGFBP3, IL17RB, MCF2, P4HA2, TM4SF19

Column: Table_4.XLSX-ASD-related_risk-Unnamed_321
Caption: (Voineagu et al., 2011; Werling et al., 2016; Figure 2A, Supplementary Figure 3, and **Supplementary Table 4**)  Click here for additional data file
Genes (6): FOXP1, PACS1, PTPRT, SERF2, TMOD2, TNFRSF8

Column: Table_4.XLSX-ASD-related_risk-Unnamed_322
Caption: (Voineagu et al., 2011; Werling et al., 2016; Figure 2A, Supplementary Figure 3, and **Supplementary Table 4**)  Click here for additional data file
Genes (6): FOXP2, KANK1, PAH, SYP, TOR1AIP2, TTBK2

Column: Table_4.XLSX-ASD-related_risk-Unnamed_323
Caption: (Voineagu et al., 2011; Werling et al., 2016; Figure 2A, Supplementary Figure 3, and **Supplementary Table 4**)  Click here for additional data file
Genes (6): GATM, PARD3B, SEC14L1, SORBS3, SV2B, TPTE

Column: Table_4.XLSX-ASD-related_risk-Unnamed_324
Caption: (Voineagu et al., 2011; Werling et al., 2016; Figure 2A, Supplementary Figure 3, and **Supplementary Table 4**)  Click here for additional data file
Genes (6): GRM8, KHDRBS2, PRKN, SH3BP4, TRIM17, YBX1

Column: Table_4.XLSX-ASD-related_risk-Unnamed_325
Caption: (Voineagu et al., 2011; Werling et al., 2016; Figure 2A, Supplementary Figure 3, and **Supplementary Table 4**)  Click here for additional data file
Genes (6): APOE, CAMK1D, KPTN, MSN, PAX5, TRPM5

Column: Table_4.XLSX-ASD-related_risk-Unnamed_326
Caption: (Voineagu et al., 2011; Werling et al., 2016; Figure 2A, Supplementary Figure 3, and **Supplementary Table 4**)  Click here for additional data file
Genes (6): MAPKAPK3, MEF2C, PAK3, PAX6, TSPAN17, XPO7

Column: Table_4.XLSX-ASD-related_risk-Unnamed_327
Caption: (Voineagu et al., 2011; Werling et al., 2016; Figure 2A, Supplementary Figure 3, and **Supplementary Table 4**)  Click here for additional data file
Genes (6): ABCF3, ACY1, CDKN1A, KIF1A, PCDH10, TUSC1

Column: Table_4.XLSX-ASD-related_risk-Unnamed_328
Caption: (Voineagu et al., 2011; Werling et al., 2016; Figure 2A, Supplementary Figure 3, and **Supplementary Table 4**)  Click here for additional data file
Genes (6): CNTN3, PCDH15, PWWP2B, SIPA1, TULP4, TYW5

Column: Table_4.XLSX-ASD-related_risk-Unnamed_329
Caption: (Voineagu et al., 2011; Werling et al., 2016; Figure 2A, Supplementary Figure 3, and **Supplementary Table 4**)  Click here for additional data file
Genes (6): ABLIM2, FAN1, FCHO1, PCDH19, UBN2, XPR1

Column: Table_4.XLSX-ASD-related_risk-Unnamed_330
Caption: (Voineagu et al., 2011; Werling et al., 2016; Figure 2A, Supplementary Figure 3, and **Supplementary Table 4**)  Click here for additional data file
Genes (6): CEBPD, NRXN1, PCDH9, SCN4B, UGT1A1, UNC13A

Column: Table_4.XLSX-ASD-related_risk-Unnamed_331
Caption: (Voineagu et al., 2011; Werling et al., 2016; Figure 2A, Supplementary Figure 3, and **Supplementary Table 4**)  Click here for additional data file
Genes (6): GJA1, MAPK13, NRXN2, OLFM1, PER1, UGT1A10

Column: Table_4.XLSX-ASD-related_risk-Unnamed_332
Caption: (Voineagu et al., 2011; Werling et al., 2016; Figure 2A, Supplementary Figure 3, and **Supplementary Table 4**)  Click here for additional data file
Genes (6): CAMSAP1, KIFAP3, NRXN3, PHF2, PLIN2, UGT1A3

Column: Table_4.XLSX-ASD-related_risk-Unnamed_333
Caption: (Voineagu et al., 2011; Werling et al., 2016; Figure 2A, Supplementary Figure 3, and **Supplementary Table 4**)  Click here for additional data file
Genes (6): FGD1, PHRF1, PRRC2B, PSME1, TOX2, UGT1A4

Column: Table_4.XLSX-ASD-related_risk-Unnamed_334
Caption: (Voineagu et al., 2011; Werling et al., 2016; Figure 2A, Supplementary Figure 3, and **Supplementary Table 4**)  Click here for additional data file
Genes (6): GABRA3, IPCEF1, PIK3CG, TDP1, UGT1A5, ZC3H4

Column: Table_4.XLSX-ASD-related_risk-Unnamed_335
Caption: (Voineagu et al., 2011; Werling et al., 2016; Figure 2A, Supplementary Figure 3, and **Supplementary Table 4**)  Click here for additional data file
Genes (6): FAM174B, GPHN, LGALS3, LRP3, PIK3R2, UGT1A6

Column: Table_4.XLSX-ASD-related_risk-Unnamed_336
Caption: (Voineagu et al., 2011; Werling et al., 2016; Figure 2A, Supplementary Figure 3, and **Supplementary Table 4**)  Click here for additional data file
Genes (6): DOP1A, GRIK2, PITX1, RAB5C, UBA1, UGT1A7

Column: Table_4.XLSX-ASD-related_risk-Unnamed_337
Caption: (Voineagu et al., 2011; Werling et al., 2016; Figure 2A, Supplementary Figure 3, and **Supplementary Table 4**)  Click here for additional data file
Genes (6): AP3B2, CD14, HDAC4, PLCB1, SYNE1, UGT1A8

Column: Table_4.XLSX-ASD-related_risk-Unnamed_338
Caption: (Voineagu et al., 2011; Werling et al., 2016; Figure 2A, Supplementary Figure 3, and **Supplementary Table 4**)  Click here for additional data file
Genes (6): GDAP1L1, HERC2, KCNC3, PLN, RPS6, UGT1A9

Column: Table_4.XLSX-ASD-related_risk-Unnamed_339
Caption: (Voineagu et al., 2011; Werling et al., 2016; Figure 2A, Supplementary Figure 3, and **Supplementary Table 4**)  Click here for additional data file
Genes (6): DPP10, HOXA1, LRRC4B, PLXNA4, SEC11A, UNC79

Column: Table_4.XLSX-ASD-related_risk-Unnamed_340
Caption: (Voineagu et al., 2011; Werling et al., 2016; Figure 2A, Supplementary Figure 3, and **Supplementary Table 4**)  Click here for additional data file
Genes (6): ACLY, GLIS3, HRAS, POGZ, TRAPPC9, USP15

Column: Table_4.XLSX-ASD-related_risk-Unnamed_341
Caption: (Voineagu et al., 2011; Werling et al., 2016; Figure 2A, Supplementary Figure 3, and **Supplementary Table 4**)  Click here for additional data file
Genes (6): FAM241B, ICA1, IRF9, MAP1B, PON1, USP29

Column: Table_4.XLSX-ASD-related_risk-Unnamed_342
Caption: (Voineagu et al., 2011; Werling et al., 2016; Figure 2A, Supplementary Figure 3, and **Supplementary Table 4**)  Click here for additional data file
Genes (6): DYNLT1, JMJD1C, LLGL1, PPP1R1B, SCAMP5, VAV3

Column: Table_4.XLSX-ASD-related_risk-Unnamed_343
Caption: (Voineagu et al., 2011; Werling et al., 2016; Figure 2A, Supplementary Figure 3, and **Supplementary Table 4**)  Click here for additional data file
Genes (6): F12, ITGB1, KAT6A, LRRC41, PPP2R1B, VCP

Column: Table_4.XLSX-ASD-related_risk-Unnamed_344
Caption: (Voineagu et al., 2011; Werling et al., 2016; Figure 2A, Supplementary Figure 3, and **Supplementary Table 4**)  Click here for additional data file
Genes (6): CACNA2D2, DHX30, HEY2, KCND2, PPP2R5D, VSIG4

Column: Table_4.XLSX-ASD-related_risk-Unnamed_345
Caption: (Voineagu et al., 2011; Werling et al., 2016; Figure 2A, Supplementary Figure 3, and **Supplementary Table 4**)  Click here for additional data file
Genes (6): KCND3, MT1M, NGEF, PREX1, RAP1GAP2, WDR33

Column: Table_4.XLSX-ASD-related_risk-Unnamed_346
Caption: (Voineagu et al., 2011; Werling et al., 2016; Figure 2A, Supplementary Figure 3, and **Supplementary Table 4**)  Click here for additional data file
Genes (6): ANKRD17, B2M, KDM6B, LCMT1, PRICKLE1, WNT7B

Column: Table_4.XLSX-ASD-related_risk-Unnamed_347
Caption: (Voineagu et al., 2011; Werling et al., 2016; Figure 2A, Supplementary Figure 3, and **Supplementary Table 4**)  Click here for additional data file
Genes (6): HSDL2, KDM6B, KIF5C, OSBPL10, PRICKLE2, WNT9A

Column: Table_4.XLSX-ASD-related_risk-Unnamed_348
Caption: (Voineagu et al., 2011; Werling et al., 2016; Figure 2A, Supplementary Figure 3, and **Supplementary Table 4**)  Click here for additional data file
Genes (6): ASNS, DLG4, MAGEL2, MT1A, PRKCB, XKR6

Column: Table_4.XLSX-ASD-related_risk-Unnamed_349
Caption: (Voineagu et al., 2011; Werling et al., 2016; Figure 2A, Supplementary Figure 3, and **Supplementary Table 4**)  Click here for additional data file
Genes (6): CDK4, MAOA, MTSS2, PPP1R3F, PRKD1, YTHDC1

Column: Table_4.XLSX-ASD-related_risk-Unnamed_350
Caption: (Voineagu et al., 2011; Werling et al., 2016; Figure 2A, Supplementary Figure 3, and **Supplementary Table 4**)  Click here for additional data file
Genes (6): CHGA, MED13, PRKDC, SBF2, SNAP25, ZFP2

Column: Table_4.XLSX-ASD-related_risk-Unnamed_351
Caption: (Voineagu et al., 2011; Werling et al., 2016; Figure 2A, Supplementary Figure 3, and **Supplementary Table 4**)  Click here for additional data file
Genes (6): BCAN, MED13L, MT1X, PRODH, SH3GL2, ZNF490

Column: Table_4.XLSX-ASD-related_risk-Unnamed_352
Caption: (Voineagu et al., 2011; Werling et al., 2016; Figure 2A, Supplementary Figure 3, and **Supplementary Table 4**)  Click here for additional data file
Genes (6): ARHGEF11, MTOR, NCKIPSD, PSD3, SOD2, ZNF598

Column: Table_4.XLSX-ASD-related_risk-Unnamed_353
Caption: (Voineagu et al., 2011; Werling et al., 2016; Figure 2A, Supplementary Figure 3, and **Supplementary Table 4**)  Click here for additional data file
Genes (6): IGF2BP2, MYH10, MYT1L, PTCHD1, RAB40C, ZNF853

Column: Table_4.XLSX-ASD-related_risk-Unnamed_354
Caption: (Voineagu et al., 2011; Werling et al., 2016; Figure 2A, Supplementary Figure 3, and **Supplementary Table 4**)  Click here for additional data file
Genes (6): ACHE, CREBBP, DCLK1, FGFRL1, KMT5B, PTEN

Column: Table_4.XLSX-ASD-related_risk-Unnamed_355
Caption: (Voineagu et al., 2011; Werling et al., 2016; Figure 2A, Supplementary Figure 3, and **Supplementary Table 4**)  Click here for additional data file
Genes (6): ATG16L1, CTDSP2, DCX, PDZD2, PTGS2, TRRAP

Column: Table_4.XLSX-ASD-related_risk-Unnamed_356
Caption: (Voineagu et al., 2011; Werling et al., 2016; Figure 2A, Supplementary Figure 3, and **Supplementary Table 4**)  Click here for additional data file
Genes (6): CCDC184, CHD3, LARGE1, PTK7, SERPINA3, TAFA2

Column: Table_4.XLSX-ASD-related_risk-Unnamed_357
Caption: (Voineagu et al., 2011; Werling et al., 2016; Figure 2A, Supplementary Figure 3, and **Supplementary Table 4**)  Click here for additional data file
Genes (6): AGAP3, CHD4, CHSY1, FMR1, PTPN11, SNAP91

Column: Table_4.XLSX-ASD-related_risk-Unnamed_358
Caption: (Voineagu et al., 2011; Werling et al., 2016; Figure 2A, Supplementary Figure 3, and **Supplementary Table 4**)  Click here for additional data file
Genes (6): DCAF4, EP300, LAMB2, MICAL2, NAA15, PYHIN1

Column: Table_4.XLSX-ASD-related_risk-Unnamed_359
Caption: (Voineagu et al., 2011; Werling et al., 2016; Figure 2A, Supplementary Figure 3, and **Supplementary Table 4**)  Click here for additional data file
Genes (6): ASB13, EP400, LPP, NLGN1, RAB2A, SORT1

Column: Table_4.XLSX-ASD-related_risk-Unnamed_360
Caption: (Voineagu et al., 2011; Werling et al., 2016; Figure 2A, Supplementary Figure 3, and **Supplementary Table 4**)  Click here for additional data file
Genes (6): NLGN2, PSMD2, RAB39B, SETD5, SPIRE1, UBXN2A

Column: Table_4.XLSX-ASD-related_risk-Unnamed_361
Caption: (Voineagu et al., 2011; Werling et al., 2016; Figure 2A, Supplementary Figure 3, and **Supplementary Table 4**)  Click here for additional data file
Genes (6): ARID2, CACNA2D3, CCDC50, GABRB1, NAV1, RAI1

Column: Table_4.XLSX-ASD-related_risk-Unnamed_362
Caption: (Voineagu et al., 2011; Werling et al., 2016; Figure 2A, Supplementary Figure 3, and **Supplementary Table 4**)  Click here for additional data file
Genes (5): AARS1, DIDO1, GABRB3, PUM1, RANBP17

Column: Table_4.XLSX-ASD-related_risk-Unnamed_363
Caption: (Voineagu et al., 2011; Werling et al., 2016; Figure 2A, Supplementary Figure 3, and **Supplementary Table 4**)  Click here for additional data file
Genes (5): DTNA, GAN, KIAA0513, NCOA1, RAPGEF4

Column: Table_4.XLSX-ASD-related_risk-Unnamed_364
Caption: (Voineagu et al., 2011; Werling et al., 2016; Figure 2A, Supplementary Figure 3, and **Supplementary Table 4**)  Click here for additional data file
Genes (5): DAGLA, GNAS, RBFOX1, RPH3A, SLITRK4

Column: Table_4.XLSX-ASD-related_risk-Unnamed_365
Caption: (Voineagu et al., 2011; Werling et al., 2016; Figure 2A, Supplementary Figure 3, and **Supplementary Table 4**)  Click here for additional data file
Genes (5): ARHGAP32, CPNE5, GRPR, REEP3, TRIO

Column: Table_4.XLSX-ASD-related_risk-Unnamed_366
Caption: (Voineagu et al., 2011; Werling et al., 2016; Figure 2A, Supplementary Figure 3, and **Supplementary Table 4**)  Click here for additional data file
Genes (5): APC, CLASP1, HEPACAM, RELN, TMEM130

Column: Table_4.XLSX-ASD-related_risk-Unnamed_367
Caption: (Voineagu et al., 2011; Werling et al., 2016; Figure 2A, Supplementary Figure 3, and **Supplementary Table 4**)  Click here for additional data file
Genes (5): JARID2, PPL, RERE, TSC2, UBQLN1

Column: Table_4.XLSX-ASD-related_risk-Unnamed_368
Caption: (Voineagu et al., 2011; Werling et al., 2016; Figure 2A, Supplementary Figure 3, and **Supplementary Table 4**)  Click here for additional data file
Genes (5): AGTPBP1, BIRC6, KANK1, POPDC3, RGS7

Column: Table_4.XLSX-ASD-related_risk-Unnamed_369
Caption: (Voineagu et al., 2011; Werling et al., 2016; Figure 2A, Supplementary Figure 3, and **Supplementary Table 4**)  Click here for additional data file
Genes (5): CAMSAP1, DTX1, KCNJ2, PREP, RHOXF1

Column: Table_4.XLSX-ASD-related_risk-Unnamed_370
Caption: (Voineagu et al., 2011; Werling et al., 2016; Figure 2A, Supplementary Figure 3, and **Supplementary Table 4**)  Click here for additional data file
Genes (5): AGAP2, CCKBR, DICER1, KDM5B, RIMS1

Column: Table_4.XLSX-ASD-related_risk-Unnamed_371
Caption: (Voineagu et al., 2011; Werling et al., 2016; Figure 2A, Supplementary Figure 3, and **Supplementary Table 4**)  Click here for additional data file
Genes (5): EIF4G2, KCNH3, KMT2A, RIMS3, SRA1

Column: Table_4.XLSX-ASD-related_risk-Unnamed_372
Caption: (Voineagu et al., 2011; Werling et al., 2016; Figure 2A, Supplementary Figure 3, and **Supplementary Table 4**)  Click here for additional data file
Genes (5): GTF3C2, IFT122, KMT2C, NHSL1, RIT2

Column: Table_4.XLSX-ASD-related_risk-Unnamed_373
Caption: (Voineagu et al., 2011; Werling et al., 2016; Figure 2A, Supplementary Figure 3, and **Supplementary Table 4**)  Click here for additional data file
Genes (5): ADAMTS18, CALY, HNRNPUL1, PCNX2, RNF135

Column: Table_4.XLSX-ASD-related_risk-Unnamed_374
Caption: (Voineagu et al., 2011; Werling et al., 2016; Figure 2A, Supplementary Figure 3, and **Supplementary Table 4**)  Click here for additional data file
Genes (5): APBB3, DOLK, GLUL, MAST2, ROBO2

Column: Table_4.XLSX-ASD-related_risk-Unnamed_375
Caption: (Voineagu et al., 2011; Werling et al., 2016; Figure 2A, Supplementary Figure 3, and **Supplementary Table 4**)  Click here for additional data file
Genes (5): FOXG1, LRRC20, NCOR1, RC3H1, RPL10

Column: Table_4.XLSX-ASD-related_risk-Unnamed_376
Caption: (Voineagu et al., 2011; Werling et al., 2016; Figure 2A, Supplementary Figure 3, and **Supplementary Table 4**)  Click here for additional data file
Genes (5): ARHGEF4, GPD2, NMNAT2, PCNX1, RPS6KA2

Column: Table_4.XLSX-ASD-related_risk-Unnamed_377
Caption: (Voineagu et al., 2011; Werling et al., 2016; Figure 2A, Supplementary Figure 3, and **Supplementary Table 4**)  Click here for additional data file
Genes (5): GRIN2A, MCM4, PLXNA2, RPS6KA3, TNS3

Column: Table_4.XLSX-ASD-related_risk-Unnamed_378
Caption: (Voineagu et al., 2011; Werling et al., 2016; Figure 2A, Supplementary Figure 3, and **Supplementary Table 4**)  Click here for additional data file
Genes (5): GRIN2B, NACAD, PRPF8, RBFOX1, SATB2

Column: Table_4.XLSX-ASD-related_risk-Unnamed_379
Caption: (Voineagu et al., 2011; Werling et al., 2016; Figure 2A, Supplementary Figure 3, and **Supplementary Table 4**)  Click here for additional data file
Genes (5): FBXO33, LRFN5, SBF1, SRRM2, TTYH3

Column: Table_4.XLSX-ASD-related_risk-Unnamed_380
Caption: (Voineagu et al., 2011; Werling et al., 2016; Figure 2A, Supplementary Figure 3, and **Supplementary Table 4**)  Click here for additional data file
Genes (5): DDX24, LRP2, SCFD2, TLE3, ZFHX2

Column: Table_4.XLSX-ASD-related_risk-Unnamed_381
Caption: (Voineagu et al., 2011; Werling et al., 2016; Figure 2A, Supplementary Figure 3, and **Supplementary Table 4**)  Click here for additional data file
Genes (5): C6orf136, NIPBL, SAP130, SCN1A, TNKS

Column: Table_4.XLSX-ASD-related_risk-Unnamed_382
Caption: (Voineagu et al., 2011; Werling et al., 2016; Figure 2A, Supplementary Figure 3, and **Supplementary Table 4**)  Click here for additional data file
Genes (5): DAB2IP, LRFN5, NEXMIF, SCN2A, USP34

Column: Table_4.XLSX-ASD-related_risk-Unnamed_383
Caption: (Voineagu et al., 2011; Werling et al., 2016; Figure 2A, Supplementary Figure 3, and **Supplementary Table 4**)  Click here for additional data file
Genes (5): ABHD14A, ARHGAP11B, SCN4A, STXBP1, USP9X

Column: Table_4.XLSX-ASD-related_risk-Unnamed_384
Caption: (Voineagu et al., 2011; Werling et al., 2016; Figure 2A, Supplementary Figure 3, and **Supplementary Table 4**)  Click here for additional data file
Genes (5): GABBR2, MAP2K5, SDC2, TAFA3, ZNF462

Column: Table_4.XLSX-ASD-related_risk-Unnamed_385
Caption: (Voineagu et al., 2011; Werling et al., 2016; Figure 2A, Supplementary Figure 3, and **Supplementary Table 4**)  Click here for additional data file
Genes (5): FAT3, FIBP, HDLBP, SEMA5A, TMEM8B

Column: Table_4.XLSX-ASD-related_risk-Unnamed_386
Caption: (Voineagu et al., 2011; Werling et al., 2016; Figure 2A, Supplementary Figure 3, and **Supplementary Table 4**)  Click here for additional data file
Genes (5): CYP2E1, HECW2, PTEN, SETBP1, TMEM63B

Column: Table_4.XLSX-ASD-related_risk-Unnamed_387
Caption: (Voineagu et al., 2011; Werling et al., 2016; Figure 2A, Supplementary Figure 3, and **Supplementary Table 4**)  Click here for additional data file
Genes (5): ARRB1, CPLX1, HNRNPH2, SETD2, SLC6A1

Column: Table_4.XLSX-ASD-related_risk-Unnamed_388
Caption: (Voineagu et al., 2011; Werling et al., 2016; Figure 2A, Supplementary Figure 3, and **Supplementary Table 4**)  Click here for additional data file
Genes (5): HNRNPU, SETD5, SORL1, SYNE1, TRIM3

Column: Table_4.XLSX-ASD-related_risk-Unnamed_389
Caption: (Voineagu et al., 2011; Werling et al., 2016; Figure 2A, Supplementary Figure 3, and **Supplementary Table 4**)  Click here for additional data file
Genes (5): ABR, ARHGAP20, HMG20A, ITPR1, SETDB1

Column: Table_4.XLSX-ASD-related_risk-Unnamed_390
Caption: (Voineagu et al., 2011; Werling et al., 2016; Figure 2A, Supplementary Figure 3, and **Supplementary Table 4**)  Click here for additional data file
Genes (5): ADCY5, KCNB1, MADD, SETDB2, UNC13C

Column: Table_4.XLSX-ASD-related_risk-Unnamed_391
Caption: (Voineagu et al., 2011; Werling et al., 2016; Figure 2A, Supplementary Figure 3, and **Supplementary Table 4**)  Click here for additional data file
Genes (5): AGAP2, ICA1, KCNJ10, MAPKBP1, SEZ6L2

Column: Table_4.XLSX-ASD-related_risk-Unnamed_392
Caption: (Voineagu et al., 2011; Werling et al., 2016; Figure 2A, Supplementary Figure 3, and **Supplementary Table 4**)  Click here for additional data file
Genes (5): ANK3, EPGN, KCNT1, PAK6, SGSH

Column: Table_4.XLSX-ASD-related_risk-Unnamed_393
Caption: (Voineagu et al., 2011; Werling et al., 2016; Figure 2A, Supplementary Figure 3, and **Supplementary Table 4**)  Click here for additional data file
Genes (5): GNAS, KDM5C, SECISBP2L, SGSM3, VSNL1

Column: Table_4.XLSX-ASD-related_risk-Unnamed_394
Caption: (Voineagu et al., 2011; Werling et al., 2016; Figure 2A, Supplementary Figure 3, and **Supplementary Table 4**)  Click here for additional data file
Genes (5): CORO2A, HERC1, MDGA2, PCDH10, SHANK1

Column: Table_4.XLSX-ASD-related_risk-Unnamed_395
Caption: (Voineagu et al., 2011; Werling et al., 2016; Figure 2A, Supplementary Figure 3, and **Supplementary Table 4**)  Click here for additional data file
Genes (5): LRP1, MAGEE1, MTF1, PPP3CA, SHANK2

Column: Table_4.XLSX-ASD-related_risk-Unnamed_396
Caption: (Voineagu et al., 2011; Werling et al., 2016; Figure 2A, Supplementary Figure 3, and **Supplementary Table 4**)  Click here for additional data file
Genes (5): MAPK8IP3, MICAL2, MTHFR, OXR1, SHANK3

Column: Table_4.XLSX-ASD-related_risk-Unnamed_397
Caption: (Voineagu et al., 2011; Werling et al., 2016; Figure 2A, Supplementary Figure 3, and **Supplementary Table 4**)  Click here for additional data file
Genes (5): IDH3A, KIF21A, NACC1, NAV2, SHOX

Column: Table_4.XLSX-ASD-related_risk-Unnamed_398
Caption: (Voineagu et al., 2011; Werling et al., 2016; Figure 2A, Supplementary Figure 3, and **Supplementary Table 4**)  Click here for additional data file
Genes (5): GAL3ST3, NFIA, SASH1, SIN3A, SMARCC2

Column: Table_4.XLSX-ASD-related_risk-Unnamed_399
Caption: (Voineagu et al., 2011; Werling et al., 2016; Figure 2A, Supplementary Figure 3, and **Supplementary Table 4**)  Click here for additional data file
Genes (5): FAM47A, MAP3K12, SBF1, SLC12A5, TWF2

Column: Table_4.XLSX-ASD-related_risk-Unnamed_400
Caption: (Voineagu et al., 2011; Werling et al., 2016; Figure 2A, Supplementary Figure 3, and **Supplementary Table 4**)  Click here for additional data file
Genes (5): ANKRD52, CIBAR2, DNAI7, SETX, SLC1A1

Column: Table_4.XLSX-ASD-related_risk-Unnamed_401
Caption: (Voineagu et al., 2011; Werling et al., 2016; Figure 2A, Supplementary Figure 3, and **Supplementary Table 4**)  Click here for additional data file
Genes (5): DLG3, FAT1, RTN1, SLC1A2, SLITRK5

Column: Table_4.XLSX-ASD-related_risk-Unnamed_402
Caption: (Voineagu et al., 2011; Werling et al., 2016; Figure 2A, Supplementary Figure 3, and **Supplementary Table 4**)  Click here for additional data file
Genes (5): FBXO33, KLC2, SLC12A6, SLC22A15, SRGAP3

Column: Table_4.XLSX-ASD-related_risk-Unnamed_403
Caption: (Voineagu et al., 2011; Werling et al., 2016; Figure 2A, Supplementary Figure 3, and **Supplementary Table 4**)  Click here for additional data file
Genes (5): BTRC, DISP2, FBXO40, SLC22A9, UBE3C

Column: Table_4.XLSX-ASD-related_risk-Unnamed_404
Caption: (Voineagu et al., 2011; Werling et al., 2016; Figure 2A, Supplementary Figure 3, and **Supplementary Table 4**)  Click here for additional data file
Genes (5): ABCA2, CD99L2, FCRL6, SLC25A12, TLE3

Column: Table_4.XLSX-ASD-related_risk-Unnamed_405
Caption: (Voineagu et al., 2011; Werling et al., 2016; Figure 2A, Supplementary Figure 3, and **Supplementary Table 4**)  Click here for additional data file
Genes (5): ABCG1, AFTPH, FEZF2, NCOA2, SLC27A4

Column: Table_4.XLSX-ASD-related_risk-Unnamed_406
Caption: (Voineagu et al., 2011; Werling et al., 2016; Figure 2A, Supplementary Figure 3, and **Supplementary Table 4**)  Click here for additional data file
Genes (5): ADAP1, FGA, NTRK3, SLC38A10, ST3GAL6

Column: Table_4.XLSX-ASD-related_risk-Unnamed_407
Caption: (Voineagu et al., 2011; Werling et al., 2016; Figure 2A, Supplementary Figure 3, and **Supplementary Table 4**)  Click here for additional data file
Genes (5): AGAP1, FHIT, GLCE, SLC4A10, ZCCHC14

Column: Table_4.XLSX-ASD-related_risk-Unnamed_408
Caption: (Voineagu et al., 2011; Werling et al., 2016; Figure 2A, Supplementary Figure 3, and **Supplementary Table 4**)  Click here for additional data file
Genes (5): ALS2, FLT1, SLC6A1, TCF25, ZNF365

Column: Table_4.XLSX-ASD-related_risk-Unnamed_409
Caption: (Voineagu et al., 2011; Werling et al., 2016; Figure 2A, Supplementary Figure 3, and **Supplementary Table 4**)  Click here for additional data file
Genes (5): ANKRD17, FOLH1, NCOR1, PELI3, SLC6A3

Column: Table_4.XLSX-ASD-related_risk-Unnamed_410
Caption: (Voineagu et al., 2011; Werling et al., 2016; Figure 2A, Supplementary Figure 3, and **Supplementary Table 4**)  Click here for additional data file
Genes (5): AP3D1, FRK, SGSM2, SLC6A4, THEMIS

Column: Table_4.XLSX-ASD-related_risk-Unnamed_411
Caption: (Voineagu et al., 2011; Werling et al., 2016; Figure 2A, Supplementary Figure 3, and **Supplementary Table 4**)  Click here for additional data file
Genes (5): APBA1, CLTC, GABRA1, SLC6A8, ZBTB24

Column: Table_4.XLSX-ASD-related_risk-Unnamed_412
Caption: (Voineagu et al., 2011; Werling et al., 2016; Figure 2A, Supplementary Figure 3, and **Supplementary Table 4**)  Click here for additional data file
Genes (5): APC2, FIG4, GABRA4, GNAL, SLC7A3

Column: Table_4.XLSX-ASD-related_risk-Unnamed_413
Caption: (Voineagu et al., 2011; Werling et al., 2016; Figure 2A, Supplementary Figure 3, and **Supplementary Table 4**)  Click here for additional data file
Genes (5): ARHGAP21, GABRA5, MINK1, SLC9A6, TESC

Column: Table_4.XLSX-ASD-related_risk-Unnamed_414
Caption: (Voineagu et al., 2011; Werling et al., 2016; Figure 2A, Supplementary Figure 3, and **Supplementary Table 4**)  Click here for additional data file
Genes (5): ARHGEF11, GABRQ, RAB15, RPTOR, SLC9A9

Column: Table_4.XLSX-Neuronal_cell_type_specific-Unnamed_1
Caption: (Voineagu et al., 2011; Werling et al., 2016; Figure 2A, Supplementary Figure 3, and **Supplementary Table 4**)  Click here for additional data file
Genes (29): BBLN, C11orf52, DLX5, FEM1A, FEZF2, GAS2L3, GDA, HS6ST3, KCNAB1, KCND2, KCNIP4, LHX8, MEF2C, MYO16, NEFL, NEUROD6, NRG1, NRXN3, POU6F2, PROX1, RAB37, SLC1A6, SOX5, ST8SIA3, SYT1, TAC1, TLE4, TMSB10, TSHZ3

Column: Table_4.XLSX-Neuronal_cell_type_specific-Unnamed_2
Caption: (Voineagu et al., 2011; Werling et al., 2016; Figure 2A, Supplementary Figure 3, and **Supplementary Table 4**)  Click here for additional data file
Genes (29): ABHD17C, ANK1, ASIC2, CCK, CHMP1B, DGKD, FGF14, FOXG1, FOXP2, GABRA1, GLRA2, GRIK4, ISL1, KCNIP4, LAMP5, LHX6, MEF2C, NEUROD6, PDZRN4, PKM, RASGRF2, RBFOX1, SATB2, SCN1B, SMC4, SNORC, SYP, VIP, ZCCHC12

Column: Table_4.XLSX-Neuronal_cell_type_specific-Unnamed_3
Caption: (Voineagu et al., 2011; Werling et al., 2016; Figure 2A, Supplementary Figure 3, and **Supplementary Table 4**)  Click here for additional data file
Genes (29): ABI1, ADAMTS5, BTBD8, CPNE9, CRACD, CREG2, EFNB2, FGD3, KHDRBS3, KIAA1217, LRRTM4, MYO16, NEBL, NOL4, NRIP3, NUSAP1, NXPH1, PTPRD, RALYL, RCAN2, RGS12, RTN4, SIX3, SLC30A3, SOX6, ST8SIA3, SYT1, TRMT9B, TSHZ3

Column: Table_4.XLSX-Neuronal_cell_type_specific-Unnamed_4
Caption: (Voineagu et al., 2011; Werling et al., 2016; Figure 2A, Supplementary Figure 3, and **Supplementary Table 4**)  Click here for additional data file
Genes (31): ABI3BP, ACHE, ACOT4, ARX, B3GALT2, CDCA7, CNTNAP3, DLX6, EXTL1, EYA4, GPR83, HSP90AA1, IL1RAPL2, IQCJ-SCHIP1, KIAA1217, LRP1B, MDGA2, NEUROD6, NPR3, PARM1, PRDM8, RASGRF2, RCAN2, RGS8, SLC32A1, ST3GAL1, SYNPR, TAFA1, TTC39B, UBASH3B, YWHAH

Column: Table_4.XLSX-Neuronal_cell_type_specific-Unnamed_5
Caption: (Voineagu et al., 2011; Werling et al., 2016; Figure 2A, Supplementary Figure 3, and **Supplementary Table 4**)  Click here for additional data file
Genes (31): ACOT7, ACTL6B, ADCYAP1, CHN1, CNTNAP2, CUX2, DLX6, DNER, EML1, EMX1, EPHB1, HSP90AB1, KCNIP4, LRP1B, NEFH, NRGN, NTN1, NXPH1, RALYL, RORB, SATB1, SLA, SLC32A1, SOX6, ST8SIA3, SV2C, SYT1, TBR1, TMEFF2, TOP2A, VIP
